Paper: PMC10835127
Source: Rummagene, which extracts columns of genes from supplementary tables. Genes are given as human symbols even where the study used another organism, and not in the table's order.

Column: pnas.2308776121.sapp.pdf-0-target_name
Genes (48): APOBEC3F, KPNA2, MAGI1, NUCLEOLIN, TRAF3, RAF1, TBP, GRB2, PIK3R2, CSNK2B, NEDD4, PPARG, PDCD6IP, EP300, CTBP1, FYN, YWHAB, ATP6V1E1, SCRIB, IPO7, NMT1, VAPB, DLG1, EIF4E, XPO1, TRAF2, ITCH, BNIP3L, JAK1, IRF7, TSG101, APOBEC3G, BAX, RB1, PPIA, YWHAZ, NMT2, LYN, IGFBP3, CREBBP, PML, IPO5, HAX1, CUL5, JAK2, PDLIM2, SEC24C, NBN

Column: pnas.2308776121.sapp.pdf-1-target_name
Genes (50): RIPK1, USP22, APOBEC3F, PPP2R2A, ATXN7, SUMO3, CREBBP, MYCBP, SUMO2, KAT2A, APOBEC3G, CAV1, EP400, CRKL, DLG1, MYC, BCAP31, CHUK, PPIA, SUMO1, SRSF3, TRRAP, EP300, SRSF7, S100A10, ATXN7L3, KPNB1, PRMT1, ENY2, RIPK3, ATG3, MAGI1, KPNA2, HMGB1, NAP1L1, MAX, CINP, NPM1, TSG101, SCRIB, IPO5, NFKBIA, ANXA2, RB1, TAF1, SRSF2, SRPK1, NMT2, KPNA1, RHOA

Column: pnas.2308776121.sapp.pdf-2-target_name
Genes (53): SP1, MDFIC, RB1, DDX3X, FYN, CUL5, EEF1A1, ACTN1, CLTC, IPO7, PDCD11, CHUK, HCK, XPO1, TRRAP, EP300, PSMA7, KPNA3, KAT2B, APOE, APOBEC3F, TP73, GRB2, LYN, NUP214, TP53, MAST2, SART3, APOBEC3G, LCK, SLAMF1, CCNB1, BAX, CREBBP, ATG3, KAT2A, PDCD6IP, APOB, EGR3, LRP1, POU2F1, BAK1, BCL2L1, KPNA4, PSMC1, KPNA1, EIF5A, SIVA1, CCNT1, NUP42, PTPN4, KPNA2, TRADD

Column: pnas.2308776121.sapp.pdf-3-target_name
Genes (45): BAX, VDAC1, AIP, SCRIB, USP7, CD74, DLG1, CSNK2A1, APOBEC3G, RBL1, PIK3R1, RBL2, SKP1, CUL1, CCNA1, EIF2S1, XPO1, NUCLEOLIN, THRA, STAT2, SRSF2, ELOC, HNRNPA1, RB1, VPS39, SRSF7, APOE, EEF1D, APOB, MAGI1, APOBEC3F, SYNCRIP, APC, PPIA, GRN, CASP9, WWP1, PDCD6IP, ACOT8, CTBP1, WWP2, NOP53, HSPA8, SRSF3, EXOC1

Column: pnas.2308776121.sd03.xlsx-Feuil1-Unnamed_6
Genes (81): PIK3R2, DLG4, XPO1, VAPB, APC, CINP, TSG101, PRMT1, RB1, VDAC1, NUCLEOLIN, BNIP3L, ACOT8, TRADD, CTBP1, IPO5, EXOC1, TAF1, ATG3, AP2B1, USP7, CCNB1, PDCD6IP, CSNK2B, HSPA8, PDLIM2, ACTN1, TRAF2, RAF1, PPARG, STAT2, CAV1, TRAF3, ELOC, APOBEC3G, SCRIB, ATP6V1E1, SIVA1, PPIA, SLAMF1, RHOA, SP1, NOP53, CRKL, IRF7, PML, VPS39, DLG1, HAX1, HMGB1, CREBBP, LRP1, EIF2S1, EP300, APOBEC3F, EIF4E, BAX, LYN, CD74, CUL5, TP53, THRA, SEC24C, AIP, POU2F1, YWHAB, CLTC, EEF1D, FYN, EEF1A1, KPNA2, GRN, PPP2R2A, CASP9, CHUK, PIK3R1, BCL2L1, MDFIC, KPNB1, IPO7, DDX3X
